Source: Rummagene, which extracts columns of genes from supplementary tables. Genes are given as human symbols even where the study used another organism, and not in the table's order.

Genes (34): ATP2C2, BCHE, BIK, BMP7, CALML5, CLDN3, CLDN4, CLDN7, EGR4, FLG, FRK, HOXA1, HOXA10, HOXA11, HOXA9, KCNK1, KRT19, KRT7, MARK2, MMP15, MYO6, NHERF2, NRXN1, NVL, PBX1, PCDH9, PLEKHA6, SLC37A1, SRCAP, SSH3, STS, TJP3, TRPM1, TTC9
Column: 41598_2018_38364_MOESM2_ESM.xlsx-Hoja1-Nodo1
Caption: Sup. Info 1

Genes (80): ACTL8, ADCY10, AMY1A, AMY1B, AMY1C, AMY2A, AMY2B, AP1M2, ATP6V0A4, BTC, C1orf116, CBLC, CCDC88A, CD24, CELSR3, CHI3L2, CKMT1A, CKMT1B, CLCN4, CLDN1, CRISP1, CXADR, DDX3Y, DUOX1, EEA1, EFNA3, EHF, FOXI1, FUT6, FXYD3, GPC4, GPM6A, GPRC5A, HOXD3, HSD11B2, HSD17B2, IGFBP1, KCNJ13, KNL1, LCN2, LRRTM4, MAGEB4, MBD2, MIS18BP1, MPZL2, MUC1, MUC4, MYF5, NEBL, NEK1, NLGN1, PACSIN3, PDGFRA, PDZK1IP1, PKNOX2, PLEKHS1, PNPLA3, POU2F3, PRSS8, RAB25, S100A14, S100P, SCNN1B, SFTPD, SLC25A31, SLC25A37, SLC27A5, SLC4A4, SLPI, ST18, TACSTD2, TNP2, TOP6BL, TRDN, VIPR2, WWC1, ZNF224, ZNF750, ZNF81, ZNF814
Column: 41598_2018_38364_MOESM2_ESM.xlsx-Hoja2-Nodo2
Caption: Sup. Info 1

Genes (32): ANKS1B, ARHGAP8, ARHGEF12, BAIAP2, CADM4, CGREF1, COBL, EPCAM, EPN3, EVPL, FGF9, GPER1, HEY2, IQCK, KIT, MYLK3, NYNRIN, ORC4, PDE6C, PLAAT1, PODXL2, PRKAG2, PRR5-ARHGAP8, RAC3, RASAL2, RIMBP2, RRAD, SHANK2, SMPDL3B, SNAP25, SP2, SUN1
Column: 41598_2018_38364_MOESM2_ESM.xlsx-Hoja3-Nodo3
Caption: Sup. Info 1

Genes (30): AASS, ACTA1, ACTG2, ADGB, CDKN1C, CLCA4, CLSTN2, CNN1, COL17A1, DST, GAP43, GC, GSTA1, IL2, LAMA3, LMOD1, MGAT4C, MMP10, MORC1, MYH11, MYLK, PAMR1, PLA2R1, REG1A, SH3BGR, SMAD6, TAC1, TPM2, WFDC1, ZNF157
Column: 41598_2018_38364_MOESM2_ESM.xlsx-Nodo4-Nodo4
Caption: Sup. Info 1

Genes (62): AASS, ACTA1, ACTG2, ADGB, ANKS1B, ARHGAP8, ARHGEF12, BAIAP2, CADM4, CDKN1C, CGREF1, CLCA4, CLSTN2, CNN1, COBL, COL17A1, DST, EPCAM, EPN3, EVPL, FGF9, GAP43, GC, GPER1, GSTA1, HEY2, IL2, IQCK, KIT, LAMA3, LMOD1, MGAT4C, MMP10, MORC1, MYH11, MYLK, MYLK3, NYNRIN, ORC4, PAMR1, PDE6C, PLA2R1, PLAAT1, PODXL2, PRKAG2, PRR5-ARHGAP8, RAC3, RASAL2, REG1A, RIMBP2, RRAD, SH3BGR, SHANK2, SMAD6, SMPDL3B, SNAP25, SP2, SUN1, TAC1, TPM2, WFDC1, ZNF157
Column: 41598_2018_38364_MOESM2_ESM.xlsx-Nodo4-Nodo3_4
Caption: Sup. Info 1

Genes (105): ACSM3, ADGRF1, ADGRL3, ANGPT1, ANO3, AQP5, ARL17A, ARL17B, ARSJ, ARTN, BBOX1, CDH2, CDK5R2, CHRM3, CP, CRABP2, CRYAB, CX3CL1, DAZ1, DAZ2, DAZ3, DAZ4, DCT, DDX43, DEFB1, DR1, DZIP1, ELOVL2, EYA2, FABP7, FAM149A, FAM169A, FBXO17, FGF13, FKBP10, FOLR1, GAD1, GAS2, GDF1, GPR6, GRK4, GSTT2, HLF, HSPB2, ID4, IMPG1, KCNAB1, KCNJ16, KCNK3, KRT23, KRT81, LIF, LYPD1, MAGED4, MAGED4B, MET, MGP, MUC7, MYBPC1, MYOZ2, N4BP2L1, NDUFA2, NLRP2, NPR2, NPR3, NPTXR, NUDT11, PCSK1N, PCTP, PLP1, PNMA8A, PPARGC1A, PRELP, PROM1, PRR4, RARRES1, SARS2, SERPINA3, SLC24A3, SLC27A6, SLC34A2, SLC6A2, SMR3A, SMR3B, SORBS2, SOX11, SPATA1, ST6GALNAC2, SV2A, SYCP2, TAPT1, TCEAL2, TEF, TIMM17A, TM4SF1, TMEM100, TMSB15A, TRO, TUBB2B, VTCN1, WNT4, ZC3H15, ZC3H7B, ZNF44, ZNF711
Column: 41598_2018_38364_MOESM2_ESM.xlsx-Nodo5-Nodo5
Caption: Sup. Info 1

Genes (186): ABCF2, ACAN, ADCY2, ADGRG2, APBA2, ARHGAP44, ARNT2, ATP6V1B1, BAMBI, BCL11A, BMP4, BPI, CA3, CA6, CALB2, CAPN6, CFAP410, CHI3L1, CHODL, CNTNAP2, COL11A2, COL2A1, COL9A1, CRABP1, CRAT, CRHR1, CRLF1, CSN1S1, CSN3, CTNND2, CUL3, CYP26B1, CYP4B1, DCX, DLK1, DLX5, DNAJC6, EDN2, EIF2S2, ELF5, EXTL1, FAM107A, FBN2, FFAR2, FGF2, FGFR2, FGFR3, FZD9, GABBR2, GABRP, GCNT2, GDF15, GFAP, GNAS, GP1BB, GP5, GPLD1, GPM6B, GPR143, GRB14, GRIA2, GRM5, GTF2A1L, HAPLN1, HEXIM1, HOXB6, IGF1R, IL17B, INVS, KBTBD11, KCNJ12, KCNK2, KCNQ1, KCTD14, KIZ, KLHL41, KRT83, KRTAP1-3, LALBA, LMF1, LRP2, LRRN2, MAOB, MATN2, MBNL1, MCF2L, MED6, MELTF, MFAP3L, MFGE8, MLC1, MMP20, MMP7, MOG, MPHOSPH9, MPPED2, MRAS, MTRF1L, MUC5B, MYOT, NCAN, NEFH, NES, NFASC, NFIB, NKX2-2, NPAS2, NPY1R, NRTN, NTRK2, NTRK3, NUDT4, NUDT4B, ODAM, OLAH, PCDH7, PCDH8, PCP4, PCSK6, PDE9A, PEG10, PEG3, PHF3, PLAG1, PLCE1, PLEKHB1, PLGLB1, PLGLB2, PNLIPRP2, PPP2R3B, PRRX2, PSCA, PSMD11, PTPN2, PTPRZ1, QTGAL, RAD21L1, RGR, RNF128, ROPN1B, RPRM, RRP15, S100A1, S100B, SATB2, SCRG1, SEMA3B, SEMA6A, SERPINA5, SFRP1, SIX3, SLC1A1, SLC25A21, SLC4A8, SLC6A20, SLC7A8, SLURP1, SNAPC5, SNCAIP, SNPH, SOX10, ST8SIA1, STC2, STK24, STOM, STON1-GTF2A1L, SUSD4, SUSD5, SYCE1L, SYNM, TEX14, TF, TFPI2, TGFB2, TRIM9, TSFM, TSHR, TSPAN12, TTYH1, UGT8, VGLL1, WIF1, WLS, ZNF135, ZNF667, ZNF780B
Column: 41598_2018_38364_MOESM2_ESM.xlsx-Hoja6-Nodo6
Caption: Sup. Info 1

Genes (98): ABCA4, ANXA8, ANXA8L1, APLP1, BARX1, BARX2, BMP2, C6orf15, CCN6, CCNA1, CDH19, CEACAM1, CHST3, CLDN10, COL9A3, CSPG4, CYLC1, CYP24A1, CYP39A1, DLGAP1, DSC1, DSC2, DSC3, DSG1, DSG3, EGFR, EPHX3, FAT2, FCGBP, FERMT1, FHOD3, GJB3, GJB5, GLDC, HACD1, HR, HRK, IFT122, KCNG1, KLK10, KLK11, KLK5, KLK6, KLK7, KRT14, KRT15, KRT16, KRT17, KRT5, KRT6B, KRT75, LAMB3, LGALS7, LGALS7B, LY6D, MIA, NKX2-5, NMNAT2, NR2E1, PADI4, PCOLCE2, PCYT1B, PDLIM4, PITX1, PKP1, PLA2G4A, PLCH1, PTGS2, PTH, PTX3, PYGB, QPCT, RAB38, RAD23B, RBP1, RPL5, RYR1, S100A2, SERPINB5, SHISAL1, SLC15A1, SLC16A1, SLC6A14, SLCO1A2, SMPX, SNTB1, SOSTDC1, SOX9, TGM1, TMOD1, TNFRSF11A, TNFRSF11B, TNNI2, TNNT1, TRIM29, VAV3, VSNL1, WNT5B
Column: 41598_2018_38364_MOESM2_ESM.xlsx-Hoja7-Nodo7
Caption: Sup. Info 1

Genes (38): ADRA1A, ARL14, CDA, CDH3, CELA2A, CELA2B, CHD7, CRCT1, CWH43, CYP3A5, GPR87, HES2, KRT13, KRT4, KRT6A, KRT6B, KRT6C, LYPD3, NFE2, NUP62CL, PI3, RGS20, RHCG, SCEL, SERPINB13, SERPINB2, SERPINB3, SERPINB4, SERPINB7, SFN, SOX15, SPINK5, SPRR1A, SPRR1B, SPRR2B, SPRR3, STYK1, TMPRSS4
Column: 41598_2018_38364_MOESM2_ESM.xlsx-Hoja8-Nodo8
Caption: Sup. Info 1

Genes (64): ABCA12, ABCC3, ACOX2, AKR1B10, ALDH3B2, AQP4, ARSD, CA12, CALB1, CAMP, CLCA2, CST6, CSTA, DUSP6, ERO1B, FABP6, FGB, FGG, FOXC1, FOXD1, FOXE1, FOXG1, GABRE, GDPD5, HCAR3, IL4, JMJD7, KCNK15, LBP, MSH5, MSX2, ORM1, ORM2, P2RY2, PADI3, PAK5, PAX2, PIK3R4, PTHLH, PVALB, QPRT, RET, S100A7, S100A8, S100A9, SAPCD1, SEMA3C, SEZ6L2, SIDT1, SLC38A4, SMN1, TDRD1, TFPI, TMPRSS11E, TTC12, UGT1A1, UGT1A10, UGT1A3, UGT1A4, UGT1A5, UGT1A6, UGT1A8, UGT1A9, WNT7B
Column: 41598_2018_38364_MOESM2_ESM.xlsx-Hoja9-Nodo9
Caption: Sup. Info 1

Genes (53): ANKRD1, BAGE, CACNA1A, CCDC70, CSAG2, CSAG3, CTAG1A, CTAG1B, CTAG2, FADS1, FAM149B1, GAGE1, GAGE12C, GAGE12D, GAGE12E, GAGE12F, GAGE12G, GAGE12H, GAGE12I, GAGE12J, GAGE2A, GAGE2B, GAGE2C, GAGE2D, GAGE2E, GAGE4, GAGE5, GAGE6, GAGE7, GAGE8, GNGT1, GPC5, HTR2C, LGR5, LRFN4, MAGEA1, MAGEA11, MAGEA12, MAGEA2, MAGEA2B, MAGEA3, MAGEA4, MAGEA6, MAGEA9, MAGEA9B, NLGN4Y, PLCB1, PRAME, PRSS21, TFF2, TMEM158, TYRP1, ZIC1
Column: 41598_2018_38364_MOESM2_ESM.xlsx-Hoja10-Nodo10
Caption: Sup. Info 1

Genes (113): ADD2, AGR2, ALCAM, ALDH1A3, ALDOB, ANXA9, AP4E1, AR, ATP8A2, AZGP1, CACNA1D, CDY1, CEACAM6, CLDN8, COCH, COL4A5, CORO1B, CREM, CRISP2, CRISP3, CYB5A, DACH1, DNALI1, DUSP4, EFHD1, EGF, ELAPOR1, ELOVL4, EPHA4, EPO, ESRRG, EYA1, FES, FOXA1, FSD1, GABRA2, GABRA5, GCM2, GPR37, GPR85, GSTT1, GYPA, HEMK2, HLCS, HPX, IGF2BP2, IGF2BP3, INSM1, KCNH2, KCNJ3, KCNJ4, KCNK12, KIF1A, LPAR4, MAPT, MBL2, MCF2L2, MCOLN3, MEGF9, MLPH, MNX1, MTMR7, OCA2, OLFM4, PAX3, PCDHB13, PCDHB3, PCDHB8, POF1B, PRKCA, RAB27B, REEP1, RPE65, RTEL1, SCGB1D2, SCGB2A1, SCGB2A2, SCNN1A, SELENBP1, SEMA3E, SH3BP2, SIX1, SLC12A1, SLC27A2, SLC44A4, SLC6A15, SLCO3A1, SLCO4C1, SPDEF, SPRY4, ST3GAL6, SYT1, SYT17, TBX3, TCIM, TCN1, TFAP2B, TFF1, TFF3, TM7SF2, TMC5, TMPRSS2, TMX4, TOX3, TRIM36, TRPM4, TSPAN1, UCHL1, UGT2B17, UGT2B4, ZFP2, ZNF407, ZNF557
Column: 41598_2018_38364_MOESM2_ESM.xlsx-Hoja11-Nodo11
Caption: Sup. Info 1

Genes (28): ACSL6, ADAM22, APOBEC3B, ART3, CA8, COBLL1, DTNA, ELAVL2, EN1, HSD17B1, IL12RB2, L1CAM, MAGIX, MSLN, MUC16, MYBL1, NRG2, OBP2A, OBP2B, PGBD5, PRSS12, SIM1, SLC52A1, TMPRSS3, TNIK, WFDC2, WNT6, ZNF334
Column: 41598_2018_38364_MOESM2_ESM.xlsx-Hoja12-Nodo12
Caption: Sup. Info 1

Genes (7): ANKRD7, CPB1, FAM110B, GATA3, IL20RA, PIP, SCUBE2
Column: 41598_2018_38364_MOESM2_ESM.xlsx-Hoja13-Nodo0
Caption: Sup. Info 1

Genes (9): C4A, C4B, CLU, DIAPH3, DUSP7, EPHX2, LTF, PLAAT3, PLAAT4
Column: 41598_2018_38364_MOESM2_ESM.xlsx-Hoja14-Nodo14
Caption: Sup. Info 1

Genes (131): ADAM7, ADAMDEC1, AGT, AQP9, BCAN, BCL2A1, BIRC3, BMAL2, BST2, C1orf21, CAMTA1, CAT, CCL13, CCL15, CCL18, CCL2, CCL20, CCL5, CCL7, CCL8, CD47, CD8B, CDH6, CDKAL1, CEACAM8, CFB, CPS1, CTSW, CXCL1, CXCL10, CXCL11, CXCL2, CXCL3, CXCL5, CXCL6, CXCL8, CXCL9, CXCR6, CYP27A1, DCAKD, DENND2A, DENND4B, DGKB, DHX58, DKK4, EBI3, EDN3, EFCAB11, ELF4, EPHA5, ERAP2, ESR1, F2RL1, FOSL1, GABBR1, GAD2, GALNT14, GLRB, GNLY, GRIK2, GZMB, GZMH, HESX1, HEY1, HLA-DOB, HYAL1, ICOS, IDO1, IFI27, IFI44L, IFIH1, IFIT1, IL1R2, IL1RAP, IL27RA, IL32, INHBB, ITGB7, JAK2, KHDC1L, KLHL23, KLRC1, KLRC2, KLRC3, KRTAP9-9, LAG3, LAMP3, MARCO, MCF2, MEST, MGAT3, MMP12, MST1, MX1, MYBPC2, NCF1, NEDD4L, NKG7, NOL4, NUP54, PDE3A, PPBP, PRSS2, PSMB8, PTH2R, RENBP, RETN, RHAG, RTP4, SLC11A1, SLC2A6, SLC6A6, SPIB, ST8SIA3, STAR, STMN3, STXBP6, SV2B, SYNGR3, TAP2, TNFRSF10D, TNFRSF4, TNIP3, TRD, TRPC5, UBD, USP49, USP53, VASH2, XCL1, XCL2
Column: 41598_2018_38364_MOESM2_ESM.xlsx-Hoja15-Nodo15
Caption: Sup. Info 1

Genes (20): AP3D1, BDNF, CA10, COX11, HLA-DQA1, HLA-DQA2, HLA-DQB1, HLA-DRA, HLA-DRB1, HLA-DRB3, HLA-DRB4, HLA-DRB5, HTR7, ITPR1, KAT6A, KLF13, MED1, MYO10, NR0B1, PITX2
Column: 41598_2018_38364_MOESM2_ESM.xlsx-Hoja16-Nodo16
Caption: Sup. Info 1

Genes (178): ACAP1, ADAM28, ADAM8, ADGRB3, AICDA, AIF1, ALDH1A1, APOC2, ARHGAP25, ATRNL1, ATXN3, BANK1, BCKDHB, BIN2, BLK, BMP5, BST1, C3, C9, CALCRL, CAPN3, CCDC69, CCL19, CCL21, CCL22, CCND2, CD163, CD22, CD28, CD300A, CD3G, CD52, CD7, CFAP70, CFTR, CHIT1, CLEC4A, CLIC2, CR1, CR2, CRTAM, CSF2RA, CXCL13, CXCR2, CXCR5, CYP7A1, DIRAS2, DLX2, DMRT1, DNAH3, DOP1A, DOP1B, DPEP2, DPP4, DPPA4, EDA, EHBP1L1, EIF3F, EPB41L3, EPHA7, EPOR, ERAP1, FAM135A, FAM153A, FCGR2C, FCMR, FLT3LG, FMO3, FYB1, GALNT12, GCAT, GNRH1, GPR171, GPR18, GRTP1, GYPE, GZMK, GZMM, H4C13, HEPH, IFNA2, IFNA8, IKZF1, IL21R, IL2RA, IRAG2, IRAK3, ITGA4, KCNV1, KLRB1, KLRC4, KLRF1, LGALS2, LILRA2, LILRB1, LRRC19, LY9, MAP4K1, MILR1, MS4A1, MSTN, MYH1, MYH3, NABP1, NAIP, NKTR, NLRP1, NPIPB15, NPIPB3, P2RY13, PAICS, PBRM1, PCDHGB6, PDE4DIP, PECAM1, PHACTR1, PIK3CG, PLA1A, PLA2G2D, PLXNC1, PPP1R16B, PRKCB, PRKDC, PSG1, PTGDS, PTPN22, PTPRC, PTPRCAP, RAB3GAP2, RAC2, RASA4, RASGRP2, RGS1, RGS13, RNF24, SAA1, SAA2, SBSPON, SCGB1A1, SCN9A, SELE, SEMG1, SH2D1A, SIGLEC1, SIGLEC8, SLC16A3, SLC2A5, SLC6A8, SLCO2B1, SORCS3, SOX3, SP110, SPANXB1, SPOCK3, SPP1, STAP1, SYK, TARP, TCF21, TGM2, TH, TLR8, TMEM156, TMEM255A, TNFRSF25, TPH1, TRAF3IP3, TRAT1, TREM2, TRMT1, UBASH3A, UTS2, UTY, VIP, VNN1, VNN2, ZAP70, ZNF771
Column: 41598_2018_38364_MOESM2_ESM.xlsx-Hoja17-Nodo17
Caption: Sup. Info 1

Genes (41): ATP2A3, BRDT, CACNB2, CCK, CD38, CDH4, CYP2C18, DENND5B, FAM13C, FCGR1A, G6PC1, GALR2, GPR25, GSC2, IGK, IGL, IGLL5, ISG20, JCHAIN, KCNN3, LAMC3, LRP1B, MS4A3, NAV3, NPY2R, OPCML, P2RX5, POPDC3, POU2AF1, PRDM2, RAP2B, RGPD5, RGPD6, SEMA3D, SLAMF7, TNFRSF17, TREX1, TRIM58, ZBBX, ZCWPW2, ZNF214
Column: 41598_2018_38364_MOESM2_ESM.xlsx-Hoja18-Nodo18
Caption: Sup. Info 1

Genes (56): ABCA8, ACSM5, ADH1B, ADIPOQ, ADIRF, AGBL3, ASPA, ATP1A2, CA2, CA4, CA9, CD36, CFD, CHRDL1, CIDEA, CRIP1, DPYSL4, ENO2, FABP4, FOXRED2, GPD1, GYS2, HP, HPR, INHBE, ITGA7, LEP, LIPE, LPL, MEOX2, MT1M, MTUS2, PAX6, PCK1, PDAP1, PDE3B, PDE4DIP, PDK4, PLIN1, PPARG, PPFIA4, PPM1E, PPP1R1A, PPP2R1B, PRG4, RBP4, RGS12, SGCG, SOCS1, SORBS1, TENM1, TIMP4, TNMD, TRHDE, VEGFA, XYLB
Column: 41598_2018_38364_MOESM2_ESM.xlsx-Hoja19-Nodo19
Caption: Sup. Info 1

Genes (41): ABCB1, ABCB4, ABI3BP, ACKR1, C7, CACNA2D3, CCDC102B, CCL14, CD1B, CD1C, CD1E, CLEC3B, CXCL14, CYTL1, EDNRB, EMCN, ERC2, GGT5, GIPC2, HBA1, HBA2, HBB, HIC1, IGF1, IL33, ITM2A, LAMP5, LHX2, LRRC2, LYVE1, NGFR, NPAS3, NSG1, OLFM1, PF4V1, RERGL, SCN3A, SEC24D, TBX2, TIE1, TNXB
Column: 41598_2018_38364_MOESM2_ESM.xlsx-Hoja20-Nodo20
Caption: Sup. Info 1

Genes (86): ADAM23, AHNAK, AKR1C1, AKR1C2, AKR1C3, ALOX12, ANGPTL4, ANKH, BHMT2, BMP8A, CACNA1C, CAPN10, CCDC68, CCL23, CCN5, CDH12, CHL1, COL14A1, COL5A3, CORO2B, COXFA4L2, CPA3, CPZ, DPT, EFEMP1, EHD2, ELN, EPHA3, F2RL2, FHL1, FRZB, GLRA2, GNAL, GPR78, GREB1, HCFC1R1, HGF, HTR2B, IGF2, IL13RA2, INS-IGF2, KCNA2, KCND3, LRRN3, MAGEB1, MCFD2, MFAP4, MS4A2, MYEF2, MYRIP, NAALAD2, NEFL, NEFM, NPTX2, NR2F1, NR5A2, NRXN2, NTS, OGN, PDE5A, PELI2, PLA2G2A, PLA2G5, PLN, PTGFR, PTN, PTPRN2, SCN1A, SFRP4, SLC14A1, SLC22A3, SLIT3, SLITRK5, SNED1, SOX30, SVEP1, TDRD12, TEKT2, THPO, TLX3, TPPP3, TPSAB1, TPSB2, VSTM4, ZNF385D, ZNF80
Column: 41598_2018_38364_MOESM2_ESM.xlsx-Hoja21-Nodo21
Caption: Sup. Info 1

Genes (105): ABCC2, ABCC6, ACADL, ACE2, ACSBG1, ACSM1, ADAM2, ADH1C, AKR1D1, ALB, ALDH4A1, ALOX15B, APOD, AQP3, BRINP3, C2orf72, CAPN9, CD44, CDK10, CEACAM7, CEL, CEP135, CERS4, CGA, CLGN, CLIC3, CTNNA2, CTTN, CUX2, CYP2B6, CYP2J2, CYP4F8, DDC, DHRS2, DIO1, DLG2, DNAI7, EEF1A2, EIF1AY, FAIM2, FAR2, FCN2, FEZF2, FGFR4, FMO5, GABRB3, GAMT, GLRA3, GNMT, GPRC5C, GRIA1, GRM1, HGD, HMGCS2, HPD, HPGD, HSD3B1, KCNE5, KYNU, LARGE1, LIN7A, LRRC31, MAK, MAOA, MAP9, MGAM, MSMB, MVK, MYOM2, NOL3, NQO1, NRG1, PCCA, PCSK1, PLAAT2, PNMT, PNPLA4, PON3, PRKD1, PRMT7, PTK6, RAB3B, RALYL, RND1, SCG3, SEMG2, SERHL2, SLC26A3, SLC35F5, SLC49A3, SLC9A2, STEAP4, SULT1C2, SULT1E1, SYCP1, SYNPO2L, TLE4, TMOD2, TRMO, TRPV6, TSPAN8, TUT4, UGT2A3, UGT2B28, USH2A
Column: 41598_2018_38364_MOESM2_ESM.xlsx-Hoja22-Nodo22
Caption: Sup. Info 1

Genes (24): ARHGEF26, GRIA3, H1-2, H2AC11, H2AC17, H2AC7, H2AC8, H2BC11, H2BC12L, H2BC14, H2BC17, H2BC9, H3C10, H3C2, H3C4, H3C8, H4C11, H4C12, H4C14, H4C15, H4C8, ITGB1, LPA, STK3
Column: 41598_2018_38364_MOESM2_ESM.xlsx-Hoja23-Nodo23
Caption: Sup. Info 1

Genes (94): ABCG5, ABLIM3, AMACR, ANP32E, ATP11A, ATP1B4, BCL2L11, BRCA2, BUB1, CAMK1D, CCND1, CDC25A, CDC45, CDCA8, CDKN2A, CDKN2B, CENPN, CES1, CHAF1A, CHAF1B, CLPB, CRY2, DDX11, DHFR, EDRF1, EPB41L4A, FBXO11, FNDC11, FOXM1, FUT9, GAL, GHR, GPR19, GPSM2, GREM2, HELLS, HOMER3, IFT74, ING1, JRK, KCNMA1, KIF24, KRT20, LAMB4, LARP4B, LGALSL, MAP2K5, MBNL3, MCM10, MINAR1, MTARC1, NMU, NRAP, NUP210, ODF2, ORC5, OSGIN2, OVOL1, PCDHA6, PDK3, PLK4, PMAIP1, POU4F1, PRDM13, PTPN20, PTPRT, PYCR3, RAD51, RAD52, RAD54B, RAD54L, RECQL4, RFPL1, RIBC2, RIT2, RNFT2, RRP12, SH3GL2, SNAP91, SNRPN, SUV39H2, TFR2, THAP9, TPR, TTLL4, TUBB1, XPNPEP1, YBX1, ZFX, ZFY, ZNF165, ZNF208, ZNF257, ZNF674
Column: 41598_2018_38364_MOESM2_ESM.xlsx-Hoja24-Nodo24
Caption: Sup. Info 1

Genes (61): AAMDC, ARHGDIA, BCAT1, BGN, CCDC144A, CFAP46, COL6A1, DIAPH2, DMP1, DUSP1, EXOG, FAH, FCF1, FOS, FOSB, FZD8, GAS1, GPC1, GPR137, GSN, GTPBP10, ITGB3, ITGB4, LOX, LOXL2, MAPRE2, MAZ, MYH8, NR4A2, NRP2, OPRM1, PCDHGA10, PCDHGA11, PCDHGA12, PCDHGA3, PCDHGA5, PCDHGA6, PHLDA1, PLEC, PTPN12, RAB7A, RAG2, RNF32, RYR2, SEPTIN9, SGCB, SLC30A10, SLC30A4, SLC5A12, SPTBN1, SSX4, SSX4B, TBX1, TCF3, TGFBR2, THBS1, TWF1, UBE2D1, USP9Y, ZFP36L2, ZNF549
Column: 41598_2018_38364_MOESM2_ESM.xlsx-Hoja25-Nodo25
Caption: Sup. Info 1

Genes (89): ABHD2, AFDN, APOF, ARK2N, ASB4, ASPH, CCDC198, CDV3, CDYL, CHD1L, CPD, CYP1B1, DDX17, DHX34, DRC8, ELK4, EPB41, EXOC5, EZH1, FBXO38, FKBP5, FOXO3, FOXO3B, GDAP1, GM2A, GPR161, HHLA2, HNRNPH1, IBTK, IL26, IMPG2, IQCH, ITGA6, KDSR, KITLG, LCMT2, LDLR, LGSN, LRP12, MAU2, MCL1, MLXIP, MROH9, MTAP, PAH, PDZK1, PHLPP1, PICALM, PKD2L2, PKNOX1, PLD1, PLXNB1, PML, POU1F1, PPP1R3A, PSPH, RBPMS, REPS1, RNF6, RNFT1, SCD, SENP7, SHMT1, SLC13A1, SNAP23, SORT1, SPICE1, SPTLC3, SRD5A1, SSX1, SSX3, ST6GAL1, SUCLG2, TAF13, TAF9B, TBC1D22B, TBL1X, TLK1, TRPC3, TUBB2A, TUBB2B, UBE4B, UBR2, ZBTB18, ZBTB33, ZNF287, ZNF682, ZNF780A, ZNF780B
Column: 41598_2018_38364_MOESM2_ESM.xlsx-Hoja26-Nodo26
Caption: Sup. Info 1

Paper: PMC6367406
